Gene lists read by software from the paper's tables and supplementary files (Rummagene). Names were converted to human gene symbols, whatever the organism studied; row order is not kept.

Genes (27): ADORA2B AKAP12 CAV1 CSRP2 EGFR EXT1 FBP1 GAA GLRX HEXA HK2 HMOX1 HS3ST1 MAP3K1 PAM PDGFB PGK1 PLIN2 RRAGD SCARB1 SELENBP1 SLC2A1 SLC2A5 SLC6A6 TES TGFBI TPST2
Column: Table1.xlsx-DEHRG-DEMRG相关性-Unnamed_1

Paper: PMC12740931
